Paper: PMC10183808
Source: Rummagene, which extracts columns of genes from supplementary tables. Genes are given as human symbols even where the study used another organism, and not in the table's order.

Column: 1563.nxml--Gene
Genes (8): PRKRA, TARBP1, XPO5, DICER1, DHX9, AGO2, TNRC6A, DGCR8
